Paper: PMC13558721
Source: Rummagene, which extracts columns of genes from supplementary tables. Genes are given as human symbols even where the study used another organism, and not in the table's order.

Column: 41419_2026_8993_MOESM4_ESM.pdf-0-Gene_name
Genes (7): RIPK1, RIPK3, CASP8, BID, MLKL, BAX, BAK1
